Paper: PMC13718546
Gene lists read by software from the paper's tables and supplementary files (Rummagene). Names were converted to human gene symbols, whatever the organism studied; row order is not kept.

Column: ct6c01744_si_001.pdf-3-Protein; ct6c01744_si_002.xlsx-Benchmark-Protein; ct6c01744_si_002.xlsx-Benchmark_trial-Protein
Genes (5): MCL1, PTPN1, CDK2, BACE1, MAPK8
